Paper: PMC7011443
Source: Rummagene, which extracts columns of genes from supplementary tables. Genes are given as human symbols even where the study used another organism, and not in the table's order.

Column: 12935_2020_1134_MOESM5_ESM.xlsx-Sheet1-Gene
Caption: miRNAs and mRNAs in OS and control tissues in the three microarray datasets (GSE96964, GSE6**5**)  Additional file 5: Table S4. A total of 324 potential target genes
Genes (323): CAPRIN2, STX16, ZNF566, HNRNPR, FGF2, DPY19L1, TFAP2A, PRKCE, UBE4B, IPO7, RNF138, KIAA1549, KCNQ3, PHLPP2, TPD52, CDKN1A, PTPRJ, CSNK1G3, SLITRK4, SNAI2, DYNLL2, ZFHX4, PTGS1, RAB8B, E2F3, SLC2A12, AASDHPPT, PPP1R15B, ACSL4, PTPRM, FZD6, TMEM87B, DLC1, GABARAPL1, ARIH1, ZFP36L2, PARP1, DISC1, LEF1, PRKAA1, RFX7, TIAM1, BICD2, PCMTD1, AKT3, FHIP2B, CBS, MAPK14, POU2F2, TMEM109, NQO2, TMOD3, NOTCH2, LRRC38, SLC16A9, PDIA6, ZEB2, RGS6, LAMC1, SGMS1, TSC22D2, PHLPP1, CBX2, DHX40, RAPGEF6, COL4A1, HMGA1, G2E3, ESRRG, WTAP, RREB1, ZBTB34, GPATCH8, DDX3X, SQLE, SLC27A1, ACSL1, MTPN, ELAVL4, RAB10, SAR1A, ENPP4, PTMA, ARAP2, CPEB2, FBXO31, PLEKHA1, SOX4, FOXN3, LCOR, RAB11FIP1, SLC35D1, SEPTIN7, SCD5, MDM2, GJC2, RLF, MARCKS, LPCAT1, ZDHHC24, CEP170, ETS2, SESN3, MYOCD, CLIC5, SLC30A5, BBX, CD2AP, KPNA2, MLLT10, DLGAP5, MGAT5, TNFAIP1, GNA13, YOD1, MTSS1, RAB23, CYB5R4, CDKN1B, EPHA7, FCHO2, CDV3, PPP1R11, TFDP2, NUS1, CDCA4, B4GALT6, STC2, HNRNPA3, ZNF622, RAB33B, AP1G1, ZNF148, STK38L, BAP1, UBE4A, ITPRIPL2, NCAPG2, HSPA13, CASD1, CTTNBP2NL, YWHAE, BRD3, MRPS27, PRELID2, PPP2R5E, CRELD1, AGO4, SCAF4, ETNK1, USP53, MED1, YWHAG, SEPTIN8, UQCRFS1, HOXA10, UBXN2B, GFRA1, USP15, PHC2, DSTN, ZCCHC3, ZDHHC6, PDE10A, TRIM37, MANEA, TVP23C, FBXO28, FAM229B, P4HB, SFXN1, SUN2, CHST2, NFAT5, MATR3, SNRPB2, HMGB3, GPR180, CLOCK, OGT, CCDC71L, ALCAM, AMOT, ITGB1, YEATS2, DMXL2, CNKSR2, PABPC1, RORA, EZR, GXYLT1, SMIM13, KRABD4, TMEM135, RTP4, CRIM1, DIXDC1, LRRK2, ABRAXAS2, RAC3, SLC26A7, H2AZ1, PPP1CB, DICER1, DYRK2, PPP3R1, LRP1, UBE2H, PGGT1B, ZNF275, ZMAT3, TET3, RRM2, VPS37C, SHISA6, RBM27, ARHGAP12, MMD, MACC1, YWHAQ, EIF4G2, IPO5, EPM2AIP1, YAP1, PRRC2C, SPATA2, MTHFSD, ZFR, ARID5B, LMNB2, STMN1, RBPJ, SGTB, LRRTM2, EPHA2, IRX2, TMEM67, PEX5L, COXFA4, HLF, ZBTB43, TBX18, FIGN, CCND2, TGFB2, PTPRD, RTN3, SRSF11, YIPF4, MOSMO, UBE2I, TRAM1, CEP97, SRSF1, RBM23, ZCCHC24, VEGFA, PPARGC1A, ELAVL2, PEG10, GNAI1, MAP3K7, PIP4K2C, CREBL2, GNB1, CCND1, FOLR1, TNKS2, TMEM63C, NLK, LYSMD3, PERP, SLC10A3, KLHL15, LEMD2, MAPK6, SOWAHB, FAM13A, DIP2C, MBNL1, HMGB2, LYN, CDC42SE2, MEX3A, WASF2, CCNT1, SEC24A, TCF12, CDK6, TMCC1, HNRNPF, MAP3K3, WEE1, PPP2CA, PSAT1, APLN, SLC16A1, SH2B3, QSER1, SEC62, HOXB5, DDX5, ZNF704, CELF1, IGF2, ZEB1, ATG14, FOXN2, TECPR2, SFPQ, STAT4, GPATCH2L, GPR82, NAP1L1, GUCD1, ZNF621, B4GALT5, HIGD1A, ZNF266, PHF3, KLF11, ELL2, RARB

Column: 12935_2020_1134_MOESM6_ESM.xlsx-Sheet1-AASDHPPT
Caption: circRNAs, miRNAs and mRNAs in OS and control tissues in the three microarray datasets (GSE9**6**)  Additional file 6: Table S5. A total of 52 mRNAs were downregulated in OS in the mRNA expression profile data
Genes (51): FGF2, DIXDC1, ELL2, BBX, CDV3, HIGD1A, CSNK1G3, MOSMO, CHST2, STC2, GFRA1, SPATA2, ARID5B, TGFB2, ARHGAP12, MRPS27, ZNF621, MBNL1, USP15, MDM2, PSAT1, FBXO28, AP1G1, PPARGC1A, RTN3, TFDP2, USP53, LAMC1, MAPK6, GABARAPL1, ZDHHC24, WEE1, CRIM1, PERP, CTTNBP2NL, HMGA1, PRKAA1, PHC2, STAT4, CPEB2, TMEM87B, CCND1, RAB10, CBS, ALCAM, TRAM1, IGF2, ZNF622, CDKN1A, MAP3K7, TMOD3

Column: 12935_2020_Article_1134.nxml--Gene_symbol
Caption: mRNAs in OS and control tissues in the three microarray datasets (GSE96964, GSE65071 and GSE3338**2**)  Basic characteristics of the fifteen differentially expressed circRNAsSLAMF6PDE4BCRIM1NRIP1RNF217UBAP2PAPPAWWC3
Genes (8): SLAMF6, PDE4B, UBAP2, RNF217, PAPPA, WWC3, NRIP1, CRIM1
